Source: Rummagene, which extracts columns of genes from supplementary tables. Genes are given as human symbols even where the study used another organism, and not in the table's order.

Genes (28): FGFR2, PIEZO1, CRB2, KAT6A, EFTUD2, RNF213, FLT4, LYST, DHCR7, MAGED2, PTPN14, TNNI3, PORCN, ABCB7, PRF1, SMN1, IKBKG, GJA1, MYH3, TLR8, SCN5A, VPS35L, PIGV, HNRNPK, FBN1, SLC12A3, CLPB, ALAS2
Column: nihpp-2025.10.01.25335660v1.nxml-Table_2-Gene; media-2.xlsx-Table_S6-Unnamed_6

Genes (14): ANXA5, F5, BUB1, MEI1, F2, NLRP7, REC114, TOP6BL, SYCP3, BUB1B, NOS3, KHDC3L, KASH5, AMN
Column: media-2.xlsx-Table_S2-Table_S2_RPL-susceptibility_genes

Genes (27): PRF1, SMN1, GJA1, CLPB, SCN5A, SLC12A3, EFTUD2, HNRNPK, PIEZO1, TNNI3, MAGED2, RNF213, ALAS2, FGFR2, PTPN14, ABCB7, VPS35L, CRB2, IKBKG, MYH3, PIGV, FBN1, TLR8, KAT6A, LYST, PORCN, DHCR7
Column: media-2.xlsx-Table_S7-Table_S7_Distribution_of_positive_results_in_Intolerome_genes_categories

Genes (7): SRRD, ADAMTS16, NCKIPSD, RIIAD1, FHL2, NCAPG, IRX2
Column: media-2.xlsx-Table_S8-Unnamed_7

Paper: PMC12622121
